Source: Rummagene, which extracts columns of genes from supplementary tables. Genes are given as human symbols even where the study used another organism, and not in the table's order.

Genes (9): ACAT2, PMVK, HMGCR, MVD, SREBF1, SREBF2, HMGCS1, MVK, FDPS
Column: 41598_2022_Article_23205.nxml--Unnamed_0
Caption: employed RNA-seq to compare WT MCF-7 cells transfected with miR-874 or control miRNA (Fig. **1**)  Mevalonate pathway and SREBF expression determined by RNA-seq (FPKM)cont miRMeanACAT2HMGCS1HMGCRMVKPMVKMVDFDPSSREBF1SREBF2

Genes (157): FZD5, FKBP5, SNX24, TAOK1, DENND5B, SMC1A, STRN, MAP4K2, VKORC1, SNTB2, ARL4C, ZDHHC3, HDAC1, MXI1, LHPP, EEF2K, SNX33, HIPK2, NUP58, ATP2C1, LSM14B, PCDH1, PCDHAC1, PHF21A, GLDC, MYO9A, USP8, PTPN12, TMF1, PIP4P1, SOX12, FARP1, EXTL3, HEG1, ATXN7L3, HNRNPA3, BDH1, CORO1C, NECAB3, USP43, LMO4, ZNRF1, RAP2B, RASAL2, DCUN1D3, ZBTB6, EIF4EBP1, ASB6, DCAF10, DYNLL1, RAB13, FMR1, HIF1AN, PTGFRN, CYFIP2, TIMM22, LSM12, KDM4A, IMPACT, SETD7, GDPD5, SMUG1, BMF, YY1, BCL7A, RGS4, PMVK, SMG1, DCTN2, BCLAF3, PLEKHB2, PACRGL, RGP1, RNF121, ARID5B, PPP1CA, FAM53C, FBXO28, FBXO33, TOMM20, USP46, DCPS, SYPL2, TP53INP2, BCL2L13, AQP3, SIK2, PPP5C, CBX7, KHNYN, GDF11, POLD4, FADS1, PAAF1, ATXN1, MTMR3, XIAP, KCNH3, MBLAC2, BEND6, SLC46A1, POLDIP2, ESRRA, SLC25A11, ST3GAL1, NR2C2, CNTNAP2, SAMD12, GLIS2, CDCA7L, BCKDHB, CYB561D1, RLIM, EXOC7, SATB2, MEGF8, SSH3, RNF43, RNF44, LIPH, OSTM1, MOB1B, BCKDK, THRB, SUMO2, ZDHHC16, CDK16, PSD3, UNK, ZBTB7A, HMGCS1, KCNQ1, DHDDS, ADAM19, EGR3, MTDH, LIG3, HIP1, CPLX2, MSRB3, BCAS3, BACE1, PPM1A, TMEM127, ITPRIP, SEC22A, PKP3, CPEB4, PCDHAC2, ATG16L1, SREBF2, RAD54L2, MICAL2, STOML1, STX7, THRA, CFAP263
Column: 41598_2022_23205_MOESM4_ESM.xlsx-Sheet1-Supplementary_table_S1_List_of_genes_that_are_downregulated_that_also_contain_predicted_seed_sites_for_miR-874
Caption: Supplementary Information 4

Paper: PMC9630378
